Paper: PMC4336716
Source: Rummagene, which extracts columns of genes from supplementary tables. Genes are given as human symbols even where the study used another organism, and not in the table's order.

Column: 12967_2015_Article_386.nxml--Unnamed_1
Caption: notch receptor as well as signaling effectors like Hey-1 and Hes-4 were listed (Table **2**)  Transcriptomics analysis by IPA showed the up-regulation of several genes in ECs Mes that are involved in EMT/EndMT processes some of which are listed in the tableS100A4 (FSP1)Jagged1Notch2HEY1HES4TGFBIBMPR1AEGFRWNT5BHMGA2IGFBP2STAT2
Genes (19): EREG, HPSE, HEY1, TGFBI, IGFBP1, S100A4, BIRC3, KLF5, CXCR4, IL6, BIRC5, JAG1, LGALS3, MDM2, RUNX2, TSPAN8, NEK2, VEGFC, BUB1

Column: 12967_2015_386_MOESM2_ESM.xls-Cell_Proliferation-2000-2013_Ingenuity_Systems_Inc_All_rights_reserved
Genes (264): RFC3, AURKA, KLF5, TPM3, KRT8, TNFSF15, KRT19, PTTG1, DCHS1, ANGPTL1, USP9X, KIT, EHF, B2M, UBE2D3, CIP2A, RUNX2, PAG1, VEGFC, CFB, CDKN3, UBE2C, DNER, TTK, HEY1, AREG, STAT1, SPOCK3, TAP1, WNT5B, CDKN2C, MAP3K8, NCF2, SOCS3, CUL5, WARS1, CD44, EZR, ADORA2B, FABP4, DDIT3, GPX3, PLSCR1, SLC7A5, NFYA, CXCL11, JAK2, ATP6V0E1, CXCR4, TPX2, CLIP1, DUSP5, KIF2C, FSCN1, RGS5, MAPK13, SETBP1, MDM2, IL15RA, TXNIP, PLXNA4, IL6, TNFSF18, ICAM1, TUSC2, ELF1, CDCP1, CENPF, SEL1L, ECT2, TRIM21, SPTBN1, MAFF, CCDC88A, VCAM1, SLAMF7, RBM3, HMGA2, EGR1, CKS1B, NREP, BST2, SKIL, NT5C3A, MITF, SRGN, PTGS2, USP18, ZIC2, PDK4, MT2A, PMEPA1, BUB1B, WNT5A, GOLM1, IRS1, SAT1, PNPT1, NEK2, ISG20, PEG10, CDCA8, MKI67, SIK1, CDC20, ADAR, MET, LGALS3, VCAN, PAPPA, SFN, TNFRSF21, RASGRP1, PSME2, ENTPD1, FANCD2, MAD2L1, PTPN2, PARP10, HMMR, CDCA5, ANK3, FOXA2, EPHB1, DTL, HFE, SCIN, CASP1, RACGAP1, LRPAP1, CDKN2B, CAMK2N1, IFI30, RRM2, BMPR1A, CD47, NR4A2, PLAAT4, PTGES, IL4I1, ATF3, CD59, HPSE, LAMP3, FOXM1, EGFR, NCAPG, KCNJ16, EIF4EBP2, SOD2, NEIL3, SH2D3C, S100P, DOCK8, IGFBP1, CERK, FST, KALRN, MX1, GBP1, ATM, CCNB1, SOX9, DLGAP5, OAS3, SDC2, CCNB2, PLEKHA2, CEBPD, GEM, HK2, PLAC8, KIF20A, IL7R, ISG15, AURKB, BHLHE41, DSP, MT1H, AK4, VASH1, DACH1, HIPK2, S100A4, FLT4, CFLAR, PBK, NKX2-3, SDC1, FZD7, STAT2, OSMR, DCBLD2, COL8A1, SIX1, CLEC11A, DUSP4, IFI16, TGFBI, CADM1, CXCL2, PTN, SELE, MT1E, EIF2AK2, VHL, ELOVL7, KIF15, CFDP1, ID1, NOTCH2, TOP1, ZMAT3, HS6ST2, PSRC1, TMEFF2, TOP2A, KIF11, TNFSF13B, AIFM2, CTSS, ABCG2, MMP10, CTSC, CTHRC1, ST8SIA4, KCNMA1, TLR3, TRIB1, F3, PPM1A, MYBL1, DSG2, NEGR1, CDK1, TNFSF10, BIRC3, BRIP1, BNIP3, F2RL1, CEBPB, FOSB, ATAD2, TAF9B, DUSP10, GPNMB, EGLN3, ZNF423, BIRC5, UGCG, EREG, H2BC9, JAG1, ID2, IL18, SPINT2, CCNA2, NAMPT, IDO1, BUB1, IFIT3, HOPX, STK4, CXCL10

Column: 12967_2015_386_MOESM2_ESM.xls-Cell_Proliferation-Cell_Proliferation_Growth
Genes (268): LRPAP1, WNT5A, PDK4, PSME2, CDC20, ZNF423, DCBLD2, CAMK2D, DNER, PNPT1, SIX1, DUSP4, IRS1, KIF20A, EIF2AK2, SETBP1, VHL, PTN, MDM2, DUSP5, NREP, ICAM1, CIP2A, MAP3K8, CEBPD, AGO1, TNFSF13B, IL15RA, DLGAP5, TTK, CCNB2, BUB1B, TPX2, NEGR1, UBE2C, OAS3, ISG20, KIF2C, MET, NKX2-3, TRIB1, HFE, NAMPT, CCDC88A, F2RL1, MMP10, S100P, MKI67, PBK, MX1, KRT8, AURKB, ZIC2, ABCG2, COL8A1, JAG1, GBP2, GPNMB, F3, WARS1, CDK1, ATP6V0E1, SKIL, SELE, CUL5, NFYA, BMPR1A, SOX9, TNFRSF21, SFN, DOCK8, SEL1L, SIK1, PTGES, EZR, NR4A2, IFI16, CADM1, ST8SIA4, TNFSF18, RUNX2, FOSB, STAT2, DUSP10, ATAD2, HMMR, KALRN, HS6ST2, MT2A, SPOCK3, PSRC1, CDCP1, MAD2L1, SLAMF7, HK2, GPX3, CAMK2N1, STK4, CASP1, SLC20A1, KIF11, CXCL2, ATM, FABP4, TNFSF15, TNFSF10, PEG10, MT1E, SH2D3C, IL6, TXNIP, ZMAT3, NT5C3A, SOCS3, CDCA5, PLEKHA2, KCNMA1, CERK, TOP1, KCNJ16, VEGFC, FOXM1, RRM2, CTHRC1, CTSC, PLSCR1, FST, KIF15, PLXNA4, PTTG1, SOD2, PLAAT4, CKS1B, HEY1, SRGN, FOXA2, IFI30, DSP, ELOVL7, ENTPD1, BNIP3, HPSE, RACGAP1, RFC3, VCAM1, PMEPA1, NCF2, CLEC11A, TAP1, CD59, ELF1, SDC1, TMEFF2, FANCD2, JAK2, EIF4EBP2, EGR1, CD47, B2M, DSG2, CCNA2, CLIP1, CD44, CXCR4, IL7R, ECT2, BST2, MITF, CDKN2B, CFLAR, ISG15, CDCA8, DTL, AURKA, GEM, DDX17, TOP2A, SPTBN1, CDKN2C, USP9X, GBP1, ANK3, MAFF, CENPF, TLR3, DCHS1, UBE2D3, PARP10, SPINT2, CTSS, CXCL11, TRIM21, CFDP1, BRIP1, ARF6, DDIT3, ANGPTL1, CCNB1, MAPK13, RASGRP1, FLT4, PAPPA, WNT5B, BHLHE41, AK4, VASH1, TAF9B, MYBL1, EGLN3, IFIT3, FZD7, BIRC5, DACH1, TPM3, RBM3, ARRB1, EPHB1, PPM1A, BIRC3, CFB, NEK2, BUB1, CEBPB, KIT, MT1H, STAT1, EREG, FSCN1, UGCG, ID2, NCAPG, S100A4, PAG1, OSMR, KRT19, SDC2, GOLM1, IDO1, VCAN, IL4I1, NOTCH2, LAMP3, IGFBP1, ADORA2B, IL18, HOPX, PTGS2, AIFM2, SLC7A5, KLF5, PLAC8, HMGA2, SCIN, USP18, TGFBI, LGALS3, ATF3, ADAR, EHF, RGS5, TUSC2, CXCL10, HIPK2, SAT1, NEIL3, CDKN3, EGFR, PTPN2

Column: 12967_2015_386_MOESM2_ESM.xls-Cell_Proliferation-Unnamed_9
Genes (53): EIF2AK2, HMGA2, TPM3, MAD2L1, EZR, TOP1, SFN, CCNB1, MET, RRM2, PSRC1, SCLT1, TUSC2, ATF3, IL6, PTN, SOD2, TMEFF2, SCN3B, NOTCH2, FOXA2, BIRC5, CADM1, CLEC11A, EREG, IFI16, PLSCR1, ID1, UBE2C, CXCL10, TNFSF10, PTGS2, PBK, SEL1L, KIT, EGR1, EHF, PTTG1, EGFR, IFIH1, LGALS3, MT1X, RUNX2, JAK2, PNPT1, MITF, PTGES, FOXM1, F3, CD44, CASP1, DDIT3, IRS1

Column: 12967_2015_386_MOESM2_ESM.xls-Cell_Proliferation-Unnamed_10
Genes (52): UBE2C, PTN, SCN3B, TMEFF2, FOXA2, RRM2, MAD2L1, F3, HMGA2, SFN, JAK2, PBK, CASP1, MET, CXCL10, IRS1, PSRC1, ATF3, PNPT1, DDIT3, IFI16, CADM1, TPM3, EGFR, IFIH1, MITF, SCLT1, CCNB1, IL6, CLEC11A, EREG, MT1X, CD44, EIF2AK2, KIT, TOP1, EGR1, LGALS3, BIRC5, PLSCR1, TNFSF10, PTGES, NOTCH2, RUNX2, PTGS2, TUSC2, SEL1L, SOD2, EHF, FOXM1, EZR, PTTG1

Column: 12967_2015_386_MOESM2_ESM.xls-Cell_Movement-Blood_Cell_Recruitment; 12967_2015_386_MOESM2_ESM.xls-Cell-Cell_Signaling-Recruitment_of_Blood_Cells
Genes (31): CXCL10, ID1, CXCR4, PDE4B, TLR3, ADORA2B, MAP3K8, SOD2, CTSC, IL6, S100A4, F2RL1, EGR1, OLR1, CASP1, CD47, IL15RA, CXCL2, ENTPD1, LGALS3, SDC1, CD44, FOXA2, IRF7, SELE, VCAM1, ITGAE, ICAM1, IL18, F3, PTN

Column: 12967_2015_386_MOESM2_ESM.xls-Cell_Movement-Unnamed_1; 12967_2015_386_MOESM2_ESM.xls-Cell-Cell_Signaling-Unnamed_19
Genes (30): F3, MAP3K8, FOXA2, EGR1, PDE4B, ADORA2B, LGALS3, TLR3, S100A4, OLR1, CXCR4, IL18, IL6, CXCL10, IL15RA, CD47, CTSC, CD44, CXCL2, VCAM1, SELE, ITGAE, CASP1, ENTPD1, IRF7, SOD2, SDC1, PTN, ICAM1, F2RL1

Column: 12967_2015_386_MOESM2_ESM.xls-Cell_Movement-Breast_Cancer_cell_Invasion
Genes (19): HMMR, MET, ID1, TNFSF10, PTGS2, EGFR, BHLHE41, HPSE, CXCR4, EZR, CTSS, CCDC88A, NAMPT, PTTG1, CCNA2, SP100, CD44, CBX5, ID2

Column: 12967_2015_386_MOESM2_ESM.xls-Cell_Movement-Unnamed_7
Genes (19): CBX5, PTTG1, HPSE, CCNA2, CCDC88A, HMMR, MET, CD44, ID2, EZR, CXCR4, ARF6, PTGS2, BHLHE41, TNFSF10, EGFR, CTSS, SP100, NAMPT

Column: 12967_2015_386_MOESM2_ESM.xls-Cell_Movement-Cell_Movement
Genes (160): MAP3K8, PAPPA, TRIB1, IGFBP1, CD47, KRT19, VHL, CDK1, IDO1, ID1, FSCN1, NR4A2, LGALS3, IL18BP, HIPK2, WNT5B, CCNB2, ENTPD1, HLA-G, CD44, CXCL11, FOXA2, IL18, CXCL10, CXCR4, FABP4, DTL, USP9X, CD59, TNFSF13B, TGFBI, WARS1, EZR, F2RL1, MITF, CEBPD, FLT4, SP100, MELTF, TNFSF10, S100A4, TSPAN8, RELN, GPM6A, SKIL, AURKA, RIGI, DCBLD2, VASH1, CUL5, CDCP1, EGFR, LGMN, ECT2, CCNA2, CDKN2C, KRT8, HMMR, FST, TNFSF15, STK4, MME, F3, ITGAE, ASPM, PTPN2, S100P, ANGPTL1, RUNX2, SFN, OSMR, NFKBIZ, PDE4B, TLR3, EPHB1, CTSS, MMP10, PTGES, CCDC88A, ICAM1, LRPAP1, YWHAE, FAP, AREG, CFB, TNFRSF21, KALRN, IRS1, NFIA, HPSE, ADORA2B, NMU, MT1F, SOCS3, WNT5A, CIP2A, MET, TMEFF2, FOXM1, IL15RA, CXCL2, NAMPT, SELE, CASP1, BHLHE41, GUCY1B1, PBK, VCAM1, SH2D3C, RXFP1, ID2, IL6, HEY1, ST8SIA4, MX1, DOCK8, PARP9, SDC2, SIX1, CADM1, SPOCK3, OLR1, TPM3, EGR1, KLF5, PTN, JAK2, STAT1, GUCY1A1, CTSC, KCNMA1, PTTG1, ATF3, IRF7, EREG, VEGFC, NKX2-3, SPAG9, CAPG, EGLN3, JAG1, SDC1, ZFAND5, ATM, NOTCH2, RASGRP1, BMPR1A, SOD2, ITGA8, KIT, PPM1A, NREP, PTGS2, LPP, VCAN, SEMA3C, LMCD1, LTBP2, CLEC11A, KIF1C

Column: 12967_2015_386_MOESM2_ESM.xls-Cell_Movement-Unnamed_13
Genes (161): KRT8, SPAG9, VEGFC, CTSS, NAMPT, EZR, TMEFF2, MAP3K8, MT1F, IGFBP1, SEMA3C, STAT1, CTSC, MMP10, NR4A2, ATM, HPSE, CDK1, DOCK8, TPM3, CFB, HMMR, CLEC11A, ARF6, IDO1, SH2D3C, CXCR4, DCBLD2, LMCD1, ITGA8, LGALS3, F3, FOXM1, WARS1, CCNB2, ENTPD1, RXFP1, CXCL10, KCNMA1, OSMR, FOXA2, CAPG, FST, CXCL2, PTGES, BMPR1A, IL18, ATF3, EPHB1, CEBPD, S100A4, TNFSF13B, JAG1, PTPN2, MELTF, SPOCK3, MET, CD59, LGMN, FSCN1, PDE4B, PTN, IL18BP, F2RL1, WNT5A, TLR3, TRIB1, CDKN2C, S100P, ID2, KIF1C, PTTG1, ANGPTL1, CUL5, CCNA2, CAMK2D, SKIL, DTL, ADORA2B, PPM1A, RIGI, CASP1, JAK2, MX1, ARRB1, YWHAE, ST8SIA4, AURKA, SELE, SOCS3, CDCP1, EGFR, NKX2-3, ITGAE, OLR1, CXCL11, CADM1, SP100, EREG, RELN, VASH1, SDC2, CCDC88A, HIPK2, LPP, CIP2A, BHLHE41, TGFBI, NOTCH2, TSPAN8, EGR1, CD47, IRS1, ASPM, ECT2, LRPAP1, TNFRSF21, FAP, FLT4, CD44, STK4, WNT5B, KRT19, MITF, RASGRP1, SFN, PAPPA, PBK, TNFSF15, IRF7, NFIA, MME, VCAN, GUCY1B1, RUNX2, KIT, FABP4, LTBP2, VCAM1, NREP, SDC1, ZFAND5, USP9X, ICAM1, HEY1, EGLN3, NMU, PARP9, VHL, IL15RA, IL6, HLA-G, SOD2, KLF5, KALRN, GPM6A, SIX1, GUCY1A1, NFKBIZ, PTGS2, TNFSF10

Column: 12967_2015_386_MOESM2_ESM.xls-Cell_Movement-Unnamed_18
Genes (21): PTPN2, NEK2, DOCK8, KIF20A, HIPK2, KIF4A, ID1, AURKA, PRC1, CDC20, KIF23, NUSAP1, KIF14, ANLN, BIRC5, CEP55, RACGAP1, CCNB1, TOP2A, AURKB, ECT2

Column: 12967_2015_386_MOESM2_ESM.xls-Cell_Movement-Unnamed_19
Genes (21): AURKA, KIF4A, PTPN2, DOCK8, NEK2, CDC20, CEP55, PRC1, HIPK2, CCNB1, RACGAP1, BIRC5, ARF6, ANLN, TOP2A, ECT2, KIF20A, KIF14, AURKB, NUSAP1, KIF23

Column: 12967_2015_386_MOESM2_ESM.xls-Cell-Cell_Signaling-Activation_of_Epithelial_cells
Genes (7): ICAM1, AREG, ID1, EGFR, PARPBP, F2RL1, CXCL2

Column: 12967_2015_386_MOESM2_ESM.xls-Cell-Cell_Signaling-Unnamed_1
Genes (5): F2RL1, EGFR, ICAM1, PARPBP, CXCL2

Column: 12967_2015_386_MOESM2_ESM.xls-Cell-Cell_Signaling-Activation_of_Blood_Cells
Genes (53): HLA-A, F2RL1, TNFSF10, HPSE, CADM1, HDAC9, TXNIP, PTGS2, SELE, ICAM1, CLEC11A, WNT5A, TNFRSF21, PTGES, CD47, B2M, CXCL10, TNFSF13B, FOXA2, JAK2, GUCY1B1, ID1, VCAM1, NOTCH2, PSME2, PAG1, IDO1, PSMB9, IL15RA, ENTPD1, PSMB8, CTSS, CD44, TLR3, KIT, HLA-B, ATM, HLA-G, NFKBIZ, MAGT1, CEBPB, IL6, STAT1, F3, ATF3, PLSCR1, VCAN, CERK, IL18, HSPH1, CD59, MET, CASP1

Column: 12967_2015_386_MOESM2_ESM.xls-Cell-Cell_Signaling-Unnamed_7
Genes (52): IL18, VCAM1, TXNIP, F3, WNT5A, CXCL10, PSMB9, PSMB8, TNFRSF21, PTGS2, F2RL1, HDAC9, HPSE, IL6, CD44, PAG1, TLR3, MET, MAGT1, ATF3, HLA-A, HLA-G, CADM1, CD47, ENTPD1, PLSCR1, TNFSF13B, CASP1, HSPH1, IL15RA, CEBPB, B2M, VCAN, CTSS, FOXA2, JAK2, CERK, ICAM1, IDO1, CD59, NOTCH2, STAT1, PSME2, PTGES, TNFSF10, KIT, CLEC11A, GUCY1B1, ATM, HLA-B, NFKBIZ, SELE

Column: 12967_2015_386_MOESM2_ESM.xls-Cell-Cell_Signaling-Cell_Attachment
Genes (18): VCAM1, LRPAP1, ID1, VCAN, PTN, VHL, ICAM1, DSG2, LGALS3, EGFR, EGR1, EPHB1, IL6, CADM1, CD44, TGFBI, SELE, F3

Column: 12967_2015_386_MOESM2_ESM.xls-Cell-Cell_Signaling-Unnamed_13
Genes (17): CD44, EGR1, DSG2, CADM1, ICAM1, EPHB1, F3, SELE, PTN, EGFR, VCAM1, VCAN, IL6, LRPAP1, LGALS3, VHL, TGFBI

Column: 12967_2015_386_MOESM2_ESM.xls-Cardiovascular_Development-Angiogenesis
Genes (55): GEM, JAK2, FLT4, VCAM1, VEGFC, NKX2-3, LGALS3, PTGS2, F2RL1, EPHB1, ADAMTS12, PTGES, IL18, CD44, STK4, GBP1, STAT1, HDAC9, MET, CTSS, EGLN3, KCNMA1, BIRC5, VASH1, AP1S2, CXCL10, IL6, BMPR1A, WARS1, IL18BP, TGFBI, OLR1, SP100, ICAM1, HS6ST2, HPSE, FOXM1, F3, RUNX2, EREG, WNT5A, VHL, NOTCH2, ID1, COL8A1, ANGPTL1, ADORA2B, CXCR4, JAG1, RGS5, KLF5, ECT2, SELE, HIPK2, PTN

Column: 12967_2015_386_MOESM2_ESM.xls-Cardiovascular_Development-Unnamed_1
Genes (54): CXCL10, RUNX2, HDAC9, STK4, ECT2, SELE, VHL, WARS1, HS6ST2, EGLN3, GEM, NKX2-3, ICAM1, OLR1, VEGFC, CXCR4, F3, HIPK2, VCAM1, EPHB1, AP1S2, PTN, KCNMA1, RGS5, NOTCH2, CD44, JAG1, IL6, STAT1, JAK2, ADAMTS12, IL18, MET, ADORA2B, WNT5A, COL8A1, VASH1, SP100, TGFBI, ANGPTL1, PTGS2, EREG, PTGES, GBP1, BMPR1A, KLF5, F2RL1, LGALS3, FOXM1, BIRC5, HPSE, CTSS, FLT4, IL18BP

Column: 12967_2015_386_MOESM2_ESM.xls-Cardiovascular_Development-Blood_Vessel_Development
Genes (73): FLT4, SP100, HEY1, STK4, HS6ST2, CXCL2, IL6, ID1, CXCL10, VCAM1, AP1S2, RAD23B, HDAC9, RUNX2, RGS5, HPSE, MET, F2RL1, VHL, ADAMTS12, WARS1, CTSS, GEM, VASH1, KLF5, EGLN3, BMPR1A, TNFSF15, IL18BP, FABP4, HIPK2, F3, LUZP1, TIPARP, BIRC5, NKX2-3, SELE, GUCY1A1, ATF3, JAG1, S100A4, WNT5A, PTGES, VEGFC, OLR1, GBP1, ECT2, JAK2, FOXM1, ICAM1, KCNMA1, CXCR4, SOCS3, EREG, IL18, COL8A1, ADORA2B, TGFBI, PTGS2, PTN, KIT, PLXNA4, TNFSF10, STAT1, IRS1, ANGPTL1, EGFR, LGALS3, CD44, CYCS, SEMA3C, NOTCH2, LRPAP1

Column: 12967_2015_386_MOESM2_ESM.xls-Cardiovascular_Development-Unnamed_7
Genes (72): F3, ADORA2B, SEMA3C, TNFSF10, VCAM1, F2RL1, FLT4, SOCS3, STAT1, STK4, RAD23B, PTN, NOTCH2, IL6, GBP1, FOXM1, HEY1, WARS1, PTGS2, LGALS3, KCNMA1, CD44, HPSE, WNT5A, HS6ST2, FABP4, CXCR4, TIPARP, GEM, COL8A1, CXCL10, ANGPTL1, ICAM1, BIRC5, EGFR, BMPR1A, AP1S2, TNFSF15, VEGFC, S100A4, EGLN3, TGFBI, HIPK2, HDAC9, NKX2-3, ATF3, OLR1, KLF5, EREG, MET, RUNX2, JAG1, ECT2, JAK2, VASH1, KIT, IL18BP, GUCY1A1, RGS5, CYCS, PTGES, VHL, ADAMTS12, SELE, PLXNA4, IL18, SP100, LRPAP1, CXCL2, IRS1, LUZP1, CTSS

Column: 12967_2015_386_MOESM2_ESM.xls-Cardiovascular_Development-Tumor_Angiogenesis
Genes (12): ANGPTL1, VASH1, IL18, PTGS2, CTSS, VEGFC, ID1, MET, KLF5, FOXM1, HPSE, FLT4

Column: 12967_2015_386_MOESM2_ESM.xls-Cardiovascular_Development-Unnamed_13
Genes (11): VASH1, MET, FOXM1, FLT4, VEGFC, PTGS2, ANGPTL1, CTSS, KLF5, HPSE, IL18

Column: 12967_2015_386_MOESM2_ESM.xls-Cardiovascular_Development-Vascular_Development
Genes (91): CFLAR, PTGS2, SOCS3, EIF2AK2, HIPK2, JAK2, LUZP1, GUCY1A1, GEM, LGALS3, ADAMTS12, VCAN, PTGES, HOPX, KIT, ADGRA2, ATF3, NFYA, STAT1, RAD23B, LRPAP1, ID1, BMPR1A, ATM, STK4, ANGPTL1, KLF5, CXCL10, EREG, RUNX2, IL18, FOXM1, VEGFC, HDAC9, JAG1, DSP, EGLN3, ID2, HS6ST2, EGFR, WARS1, FABP4, OLR1, NKX2-3, VCAM1, ECT2, WNT5A, CD44, LY6E, TNFSF15, F3, IL18BP, FLT4, IL6, BIRC5, KCNMA1, TNFSF10, FOXA2, TGFBI, ADAR, HPSE, NOTCH2, TIPARP, CXCR4, IRS1, PLXNA4, VASH1, CYCS, SOD2, RGS5, ADORA2B, SP100, SOX9, SELE, MET, PTN, HEY1, CXCL2, SEMA3C, AP1S2, IL7R, ZFAND5, VHL, COL8A1, S100A4, GBP1, ICAM1, SPTBN1, F2RL1, NIPBL, CTSS

Column: 12967_2015_386_MOESM2_ESM.xls-Cardiovascular_Development-Unnamed_19
Genes (90): JAK2, ID2, CXCL2, CD44, BIRC5, SOD2, TIPARP, F2RL1, VHL, IL6, GUCY1A1, IL18, WNT5A, FLT4, ECT2, PTGS2, CFLAR, SOX9, EREG, EGLN3, WARS1, LUZP1, RGS5, STAT1, KIT, HIPK2, ANGPTL1, NIPBL, FOXM1, TNFSF15, ICAM1, MET, FABP4, ADAR, VEGFC, HOPX, KLF5, CYCS, S100A4, BMPR1A, VCAM1, NFYA, SEMA3C, RAD23B, IRS1, SPTBN1, SP100, HDAC9, CTSS, VASH1, SOCS3, KCNMA1, CXCL10, LGALS3, ADGRA2, LY6E, GBP1, OLR1, ZFAND5, HS6ST2, IL18BP, PTGES, FOXA2, ATM, EIF2AK2, SELE, TGFBI, STK4, COL8A1, HEY1, AP1S2, HPSE, EGFR, GEM, TNFSF10, DSP, PLXNA4, CXCR4, ATF3, JAG1, VCAN, ADORA2B, NKX2-3, LRPAP1, RUNX2, F3, IL7R, PTN, NOTCH2, ADAMTS12
